Paper: PMC9208489
Source: Rummagene, which extracts columns of genes from supplementary tables. Genes are given as human symbols even where the study used another organism, and not in the table's order.

Column: KBIE_13_2065789.nxml--Gene
Caption: Evaluation of the mRNA expression levels of various genes (**Table 1**)  Primer sequence for qRT-PCRFXRFGF21PPIACHOPCXCL5
Genes (5): FGF21, CXCL5, DDIT3, PPIA, NR1H4
